Paper: PMC6141265
Source: Rummagene, which extracts columns of genes from supplementary tables. Genes are given as human symbols even where the study used another organism, and not in the table's order.

Column: main.nxml--Station_ID
Caption: Table 4a, Table 4b, Table 5a, Table 5b, Table 6a, Table 6b, Table 7a, **Table 7b**  Health Risk Index (HRI) via ingestion pathway for Pb concentrationStation IDST1ST2ST3ST4ST5ST6ST7ST8ST9ST10ST11ST12ST13ST14ST15ST16ST17
Genes (14): CADM1, CD82, CDK2AP1, CRYBG1, DENND2B, IL24, KLF6, MMP11, RECK, SDCBP, ST13, ST14, ST18, ST7

Column: main.nxml--Cu_ADDINvalues; main.nxml--Cu_HRIINvalues; main.nxml--Zn_ADDINvalues; main.nxml--Zn_HRIINvalues; main.nxml--Ni_ADDINvalues; and 5 more
Genes (12): CADM1, CD82, CRYBG1, DENND2B, IL24, KLF6, MMP11, RECK, SDCBP, ST13, ST14, ST7
